Source: Rummagene, which extracts columns of genes from supplementary tables. Genes are given as human symbols even where the study used another organism, and not in the table's order.

Genes (234): NTRK2, CACNA2D2, EFNA2, CRKL, VEGFC, MYC, NR4A1, ARAF, CACNA1F, MAPK12, TRADD, CDC25B, CACNG3, CACNA1H, PAK2, MECOM, MAPK1, MAP2K6, TAOK3, RASGRF2, CACNG4, MYD88, IRAK1, ATF4, RASA2, RELB, MAP3K2, MAP3K14, CACNB1, FLT4, EGF, PRKCB, MAP2K5, ELK1, PTPRR, EFNA4, MAP3K12, EGFR, AKT1, MAP3K4, CACNA2D3, HSPA8, CACNA1E, HGF, VEGFA, PPP3R1, DUSP4, GRB2, PPP3CC, STK4, PDGFD, ARRB1, FGFR1, CACNA2D4, RPS6KA2, RPS6KA1, DUSP2, NFATC3, DUSP1, CACNA1I, PLA2G4C, DUSP9, IGF1R, RRAS, IL1B, CACNB3, PPP5C, TGFBR1, IL1R1, MAPKAPK2, GADD45A, MAPK8, NFATC1, ARRB2, PPP3CA, RAC1, ANGPT1, EPHA2, FOS, TEK, TGFB3, ERBB2, KITLG, TGFB1, RASGRP3, NRAS, EFNA5, FGF9, MAPK13, DUSP8, DUSP7, NFKB1, NFKB2, FGFR3, DUSP5, NTRK1, JUN, MAP4K3, CACNA2D1, MAPK11, RASA1, KRAS, SOS1, CACNB4, RPS6KA6, MAPKAPK3, MET, RAC2, FGFR4, RPS6KA5, CACNG7, NLK, FLT1, CACNA1C, MAPK8IP1, TP53, PDGFRA, FLNC, IRAK4, CACNA1A, DUSP6, CACNA1S, TGFBR2, ECSIT, BRAF, HSPB1, STMN1, GNG12, CRK, SOS2, JMJD7-PLA2G4B, TGFA, MAP3K6, MAP3K1, MRAS, MEF2C, FLT3, RRAS2, RAPGEF2, MAP3K5, MAP2K7, TGFB2, PLA2G4B, AKT3, STK3, ELK4, MAP2K1, ERBB3, PTPN5, RPS6KA4, CHUK, FGFR2, TAOK1, PTPN7, MAP3K13, RASGRP1, INSR, MAP3K11, TRAF2, TAB1, RAP1A, FGF2, ATF2, MAP2K2, ANGPT2, HRAS, NF1, PLA2G4A, MAX, SRF, MAPK8IP3, FLNB, GADD45B, ERBB4, KIT, MAP4K1, TNFRSF1A, RELA, MAP3K3, MKNK2, AKT2, MAPK3, RAC3, IKBKB, PRKACB, CACNA1D, FLT3LG, CDC42, RASGRP2, MAPK10, CACNA1B, TRAF6, MAP4K4, NGFR, VEGFB, GNA12, MAP2K3, AREG, CACNG5, MAP3K8, MAP3K7, RASGRF1, MAPK9, CASP3, EREG, MAPK14, PDGFRB, KDR, PDGFC, PPM1A, PPM1B, PAK1, GADD45G, HSPA2, RAP1B, IKBKG, TAOK2, IL1RAP, FLNA, PRKACA, PPP3CB, IGF2, PDGFA, RPS6KA3, DUSP3, CACNB2, MAPKAPK5, TAB2, MAP4K2, MKNK1, DUSP16, RAF1, MAP2K4, PRKCA
Column: 12943_2021_1358_MOESM1_ESM.xlsx-Sheet1-gene_symbol
Caption: genes according to the circRNA sequencing data from the online database circBase (Additional file **1**)  Additional file 1

Paper: PMC8034133
